Gene lists read by software from the paper's tables and supplementary files (Rummagene). Names were converted to human gene symbols, whatever the organism studied; row order is not kept.

Genes (7): ACSL4, ADAMTS5, ATF6, EIF2AK3, GAPDH, GPX4, MMP13
Column: 18_2023_Article_5067.nxml-Table_2-Target

Paper: PMC10803455
